Paper: PMC13718429
Source: Rummagene, which extracts columns of genes from supplementary tables. Genes are given as human symbols even where the study used another organism, and not in the table's order.

Column: v1.xml-Table_3-Gene
Genes (7): ZNF746 MPPE1 EEPD1 BRI3 HLA-E NADK KIF27

Column: v1.xml-Table_4-gene; hmg-26-00438_r1_lundin_supplementary_tables_20oct2026_ddag113.xlsx-Table_S9_COLOC-Unnamed_1; hmg-26-00438_r1_lundin_supplementary_tables_20oct2026_ddag113.xlsx-Table_S9_COLOC-Unnamed_2
Genes (10): SNN FADS1 THOC5 ZDHHC18 FCGRT LAT2 MYO1F SLC45A3 DDAH2 CA8

Column: hmg-26-00438_r1_lundin_supplementary_tables_20oct2026_ddag113.xlsx-Table_S8_MR-Unnamed_2; hmg-26-00438_r1_lundin_supplementary_tables_20oct2026_ddag113.xlsx-Table_S8_MR-Unnamed_3
Genes (12): KIT FCGRT BRI3 DGAT2 ZNF746 HBP1 KIF27 HLA-E EVI2B EEPD1 MPPE1 NADK

Column: hmg-26-00438_r1_lundin_supplementary_tables_20oct2026_ddag113.xlsx-Table_S11_Clin_action-Unnamed_1; hmg-26-00438_r1_lundin_supplementary_tables_20oct2026_ddag113.xlsx-Table_S11_Clin_action-Unnamed_2
Genes (27): NCOA1 CD274 ETS2 STAT5B NTRK1 MAP2K4 RUNX1 PIK3CD IFNGR2 RARA EPHB1 NT5C2 HLA-E LDLR CSF3R IL6R KIT STAT3 LYN FCGR2A CREBBP SOD2 RHOA JAK2 BTK GATA2 RAF1
